Source: Rummagene, which extracts columns of genes from supplementary tables. Genes are given as human symbols even where the study used another organism, and not in the table's order.

Genes (6): RBMX TBC1D2B SEC16A TNS3 EML4 EIF3B
Column: 41467_2024_55533_MOESM4_ESM.xlsx-FoldChange_Protein-Gene_names

Paper: PMC11711753
